Paper: PMC13554098
Source: Rummagene, which extracts columns of genes from supplementary tables. Genes are given as human symbols even where the study used another organism, and not in the table's order.

Column: 41467_2026_75963_MOESM1_ESM.pdf-3-Gene_Name
Genes (14): POLR2H, POLR2C, POLR2B, POLR2F, POLR2I, POLR2J, POLR2L, H2BC21, POLR2G, POLR2E, POLR2A, DLST, POLR2K, POLR2D
